Gene lists read by software from the paper's tables and supplementary files (Rummagene). Names were converted to human gene symbols, whatever the organism studied; row order is not kept.

Genes (541): ICAM2 IL6ST ITGA2B PSMD7 PRDM1 KIT BTK CD79A LILRB5 OAZ1 LITAF XBP1 TIGIT PDCD1 HLA-DPB1 TNFSF4 GAPDH SOCS1 CD79B IRF7 TLR7 IL1RAP LEF1 ILF3 TNFRSF1B IL17A JAK3 HFE IL21 CFH KLRC2 C1QB IL6R S100A8 EDNRB TAP2 PLAUR IRGM IRF5 CD22 ICOSLG CD9 PRF1 IL20 CCR10 CXCL8 EBI3 PML KIR3DL1 PSMC2 ITGAE MSR1 TNFAIP3 CD36 CCL23 IL7 IL17B IFIT2 MYD88 IL1A BAX PDCD1LG2 CTSC DEFB1 CD59 IL10 MME IL5 CR2 PPBP FCER1A TBK1 PECAM1 NFATC2 RAG2 CXCL10 IL3 TNFRSF17 AIRE PDCD2 IL1B CCL2 GZMB TGFBR2 CTSG BCL3 LILRA1 CD163 ITGA6 FCGR2A HRAS NCF4 CD8B SLAMF7 TCF4 HLA-C CCR8 TNFSF10 TNFRSF13B LGALS3 CASP3 NLRP3 S1PR1 ETS1 TGFBR1 MRC1 KLRC4 EOMES FKBP5 NOTCH2 PTPN2 UBE2L3 CXCR1 IFNL2 CD19 CCL7 SERPING1 C2 DUSP4 BATF TCF7 CLEC7A TNFSF15 IL16 HLA-DOB CCL18 DEFB4A NFKB1 KLRF2 NFATC1 CCRL2 CCR1 TAGAP IRAK2 TNF MAPK1 ATG16L1 MR1 RUNX1 SIGIRR SMAD3 CD58 IL22 SKI ITGA5 IL10RA MAP4K2 TNFRSF11A KLRG1 TP53 IFIH1 TLR8 CASP1 ADA CASP8 CD160 TRAF4 CD53 IL1R1 NFATC3 LAIR1 CRADD IDO1 CHUK RTRAF CD274 TRAF6 IRF4 MAPK14 ABCF1 POLR2A CD40LG ZEB1 HPRT1 SYK CD82 CD83 CD70 GBP5 IL6 ZBTB16 IL4 CDKN1A GZMA CXCL13 TNFSF13B BCL6 CCL8 FAS STAT2 IKZF1 MBP PSMB8 KCNJ2 PDGFB PRKCD ICOS LTB4R KLRK1 GPI KLRF1 NFKB2 CXCR2 MAF PTAFR TLR4 RORC BATF3 IL13RA1 EGR2 KLRD1 TNFRSF4 KLRB1 CFB CXCR3 RPL19 TRAF1 ATG12 GP1BB TRAF3 CFD PPARG IL23R NFKBIA SELPLG CASP10 CD3D CEBPB PYCARD ATG5 AHR IL13 RAG1 PSMB10 CD2 LILRB3 ICAM5 LTF MUC1 TRAF5 STAT5A CD46 SDHA KLRC3 TAPBP DPP4 IL18R1 HLA-A C4BPA CSF2RB IKBKE AICDA PTPN6 MASP2 TICAM1 MIF CD24 IL17F TBX21 C1QA SELE CCR2 TNFSF11 POLR1B MCL1 NCAM1 CASP2 SLC2A1 CTSS SELL GNLY TLR1 STAT5B PAX5 KLRG2 CFI LILRA6 CCL15 CSF2 CCL11 PPIA BST1 MALT1 C5 PIGR ITGB2 CD44 ITGAX IKBKG NFIL3 IL4R LILRA3 BCL2 CD27 IFNGR1 PTGS2 TNFRSF9 LILRB1 LAG3 CSF1R CLEC5A NCR1 ITGAM ITLN1 TAP1 ARG1 CD164 G6PD ICAM1 CD276 FOXP3 IL2RG MS4A1 CCL22 CXCL2 IL23A CR1 IKZF3 CD3E S100A9 POU2F2 CCL5 SLAMF1 C3 CCL13 CD6 PLAAT4 CXCR6 IFNA2 CD48 CD80 TBP STING1 BCAP31 TNFRSF8 IL12B IL12RB1 KLRC1 ITGAL IL19 TNFSF12 CD8A CISH CXCR4 XCR1 CYBB BST2 CCL20 CIITA HAMP ENTPD1 CCL3 ARHGDIB IFNAR2 FYN IGF2R JAK1 CD28 GPR183 MARCO CARD9 CD55 CXCL11 LAMP3 IL1RN SPP1 ALAS1 SRC IKBKB HLA-DRA C1QBP PTK2 IFI35 ELP1 CEACAM1 IRF3 CSF1 TAL1 TNFRSF13C CD14 VTN ATG7 IL32 PLAU CSF3R CD7 FCER1G PTGER4 JAK2 GZMK CXCL9 CD4 NFKBIZ SLAMF6 TGFBI TFRC MAPK11 LTBR APP STAT1 CD99 ATM KIR3DL2 TNFRSF14 C6 FCGRT IRF8 B3GAT1 TOLLIP IL18RAP CD96 CCND3 IL2 CD244 SOCS3 EGR1 BID CD81 MAP4K1 IFNG GATA3 NT5E ICAM4 BTLA CFP IL2RA IFI16 ABCB1 GUSB IL12A IL1R2 TNFRSF10C PTPN22 ARG2 CXCL1 CCR7 TYK2 ICAM3 IKZF2 IL33R MAPKAPK2 IL15 IRAK4 CD247 GFI1 BLNK FN1 TLR5 RELB PSMB5 IL26 HLA-DMB CLEC4A LILRA2 ABL1 C8A CCL19 LCK CMKLR1 STAT3 HLA-DRB3 LTA CD86 IL27 LIF NOD1 TNFSF8 CD40 DEFB103A CCL4 HLA-DPA1 TNFAIP6 LCP2 IL2RB BCL2L11 NOS2 NOTCH1 ZAP70 CEACAM6 FCAR IRAK1 HAVCR2 NOD2 IL11RA B2M CD74 MAP4K4 XCL1 RELA RAF1 PSMB9 CLEC4E CAMP TGFB1 IL21R PLA2G2E ITGA4 MX1 LTB4R2 CX3CR1 TLR9 CCR5 TRAF2 CLEC6A LILRA4 PDGFRB LILRB2 SMAD5 IFITM1 TLR3 ATG10 CEACAM8 HLA-DMA CD209 STAT4 TIRAP SH2D1A STAT6 CD5 IFNAR1 FADD CUL9 CXCL12 C1S IRAK3 PSMB7 GBP1 IL18 CCR6 IL7R POLR1G LY96 FCGR2B CD1D CCL24 CTNNB1 BCL10 TLR2 IRF1 LILRA5 LILRB4
Column: pnas.1714765115.sd02.xlsx-Dataset_S2-Dataset_S2_Results_of_differential_expression_analysis_for_six_stimulated_conditions_are_reported_with_log2_fold_change_t-values_P-values_and_FDRs; pnas.1714765115.sd24.xlsx-Dataset_S24-Dataset_S24_Proportion_of_expression_variance_explained_by_age_sex_cis-_and_trans-eQTLs_and_CD45_cell_populations
Caption: being up-regulated [paired t test; false discovery rate (FDR) < 0.01] (Fig. 1A and **Dataset S2**)

Genes (33): NOD2 IL7R NFATC3 IL2RA PTGER4 CR1 CD164 FCER1A IKZF3 CCR1 TLR1 SMAD3 IKZF1 IL18R1 LTB4R2 TNFSF8 TAGAP IL23R IL10 CTSS IRF5 CD80 ATG16L1 ARHGEF3 HLA-DRB3 CRADD BST1 ITGAL IFNAR1 ITGAM CCR2 ARG1 LITAF
Column: pnas.1714765115.sd23.xlsx-Dataset_S23-Unnamed_6
Caption: the extent to which the detected eQTLs were enriched in genome-wide association study hits (**Dataset S23**)

Genes (458): BST2 CASP10 SYK NOTCH1 PTAFR PRKCD PSMB10 CLEC5A S1PR1 CSF2RB LTB4R2 CD3E CEACAM1 TNFRSF10C MAF ATG10 LCP2 CLEC4E RPL19 CXCL13 NOD1 GBP5 TYK2 TIGIT ITGA5 SMAD5 CXCL2 IL6R TNFRSF17 TNFSF15 ZAP70 PDCD2 NCF4 ABCB1 ITGB2 PDCD1 SLAMF6 CX3CR1 CFH LGALS3 HLA-DOB C6 SDHA CD14 IFI35 ICAM2 EOMES STING1 GZMB TLR8 CD96 GNLY CD79B CD79A SIGIRR MRC1 ITGAL IL21 IL5 IRAK2 PPARG AHR IL7R PTGS2 HAVCR2 PPBP CD8B CD19 ITGAM CD244 RUNX1 PTGER4 CD82 TRAF6 IFNAR1 PSMD7 TNFRSF1B IFI16 BCL10 ATG16L1 BATF3 IFNG SPP1 MAPKAPK2 TP53 NFATC2 KLRC1 JAK3 SELE CXCL1 ATG7 AICDA CCR5 TNFAIP3 PLAAT4 MAP4K2 HLA-DPB1 ENTPD1 PLAUR NFATC3 CCL3 PSMB7 IFNL2 EBI3 IL4 TAL1 IL1A CD58 STAT5A IL13RA1 ITGA6 HLA-DRB3 XBP1 DEFB103A CD44 RORC EGR1 TAP1 HLA-DMA ITGA4 KLRC3 IL15 ZBTB16 IL10RA SLC2A1 BCL2L11 CXCR1 PSMB8 EGR2 MAPK14 GZMK CFD IL18R1 CXCR4 BLNK TNFSF10 TRAF5 CD36 DPP4 SOCS3 CCRL2 TLR5 PPIA CD70 FAS CD9 PTPN2 TNFSF12 LILRA2 GPI LCK CCL5 IKZF1 PML KLRK1 IL4R ATG5 RTRAF TLR7 LILRB2 FOXP3 IL1B FCER1G IRAK3 IRF3 SH2D1A IL10 CD46 CSF3R KLRC2 HLA-DPA1 LILRA5 NFKBIA ICAM5 CSF1R RAF1 JAK2 CAMP TCF7 ELP1 CCL2 CASP3 OAZ1 FCGR2A TNFRSF11A FCER1A C2 CD6 IL11RA LY96 BCL3 C1QBP CEBPB MAPK11 IL33R PDCD1LG2 HRAS DUSP4 TNFRSF13C NFKB2 FCAR TBP LILRB4 IL18 IDO1 CFP C1QB TNFRSF14 IKBKG PLAU TGFBR1 MME PSMB9 LEF1 IRAK4 LAMP3 FCGR2B TNFRSF8 CD164 IFIH1 IL2RA ILF3 NCAM1 IL17F ICOS TRAF1 SKI CRADD IL6ST TGFB1 STAT2 EDNRB CXCR2 CD55 GZMA POLR1B ALAS1 IFITM1 GFI1 ICAM1 CHUK ITGAE CD274 TNFAIP6 CD4 CASP8 CD28 TCF4 ITLN1 LTA IL2 NFIL3 CCL23 CSF2 ABCF1 LAIR1 FKBP5 GBP1 S100A9 ADA BCL6 TNFSF8 STAT3 CISH PSMB5 CD3D CCR2 CD40LG IL1R2 BST1 ICOSLG IRF8 CCL7 FCGRT CCL18 STAT6 POU2F2 IL12RB1 MBP JAK1 TLR3 LTBR KLRD1 TRAF2 TICAM1 S100A8 CTSS GUSB BAX CLEC7A ATM TNF KLRB1 CCR7 IL27 FYN CCL22 APP GATA3 KLRF1 CTNNB1 IL17A IL23R ABL1 IKZF2 NLRP3 TNFRSF4 MAP4K1 KIR3DL1 LILRB1 NCR1 BTLA SRC IL1R1 IKBKB GPR183 HPRT1 PTK2 LITAF CD83 MX1 SLAMF1 IL1RN IRF5 SELPLG IL1RAP IL20 IKZF3 LIF IL2RB SLAMF7 TLR2 MS4A1 CD160 TNFSF13B CD48 HLA-DRA CD40 PRF1 STAT1 CD86 CD74 CLEC4A IFNGR1 SOCS1 ETS1 IGF2R SERPING1 G6PD CFB CXCL10 NFKB1 CCL20 SELL CD99 LAG3 MAPK1 MCL1 BCAP31 CD1D POLR2A NFKBIZ CD276 TBX21 IL13 TAGAP CSF1 BID IL6 TRAF4 CXCL8 C3 GAPDH CD7 CD27 IRF7 CYBB CD209 IKBKE CR1 TIRAP HLA-DMB TLR1 CXCL9 XCL1 TGFBI PRDM1 NFATC1 RELA CASP2 IL26 MARCO CD80 STAT4 CCL4 NOD2 BATF LTB4R CXCL11 TGFBR2 IRF1 NT5E LILRB3 CCL8 ICAM3 IRAK1 STAT5B IFNA2 CD8A CD5 IFIT2 CR2 IRF4 PECAM1 BCL2 TOLLIP TRAF3 KCNJ2 CCR1 MSR1 ITGAX CCND3 BTK LILRA1 PTPN22 NOTCH2 TNFSF4 IL16 ARHGDIB CARD9 IL2RG SMAD3 CD59 KIR3DL2 MYD88 MAP4K4 CXCR3 CXCR6 MALT1 RELB KLRG1 CMKLR1 CD81 PSMC2 CD22 MR1 IL21R TNFRSF9 IL23A IL22 CCL24 ZEB1 IFNAR2 CDKN1A PTPN6 LILRA4 TBK1 CCL19
Column: pnas.1714765115.sd06.xlsx-Dataset_S6-Dataset_S6_Direct_and_indirect_effects_estimates_and_their_P-values_for_age_Indirect_effects_are_shown_only_for_significant_mediators
Caption: 85% of genes was directly affected by age (Fig. 3 A and B and **Dataset S6**)

Genes (340): LILRA1 FKBP5 HLA-DPB1 HLA-DMB IFITM1 BST2 PTPN2 UBE2L3 HLA-DRB3 GZMA LILRA5 HLA-DRA ICAM2 MSR1 RELA MUC1 IL4R SYK GZMB CD27 CLEC4E IL1B CFP FCER1A TAGAP PPARG LILRB1 CLEC4A CCL4 IFIT2 CSF1 IL18R1 IL12RB1 SMAD3 PRKCD CCL7 CX3CR1 FN1 ATG10 LAG3 KLRC3 CASP1 GZMK MARCO CD9 LTB4R ATM GNLY IL2 BATF KLRC4 TFRC C4BPA SERPING1 PDGFB IL10 ABCF1 TNFRSF13B MALT1 CD40LG PTAFR IL1RAP IRF8 IL23A LCP2 CXCL10 IFNAR1 TNFRSF8 OAZ1 IL6R MX1 EBI3 CASP3 IL18RAP PLAUR IKZF3 NOTCH1 HLA-DOB CFH IL27 TNFRSF1B MAPK14 HLA-A CD83 HAMP ICAM1 FCAR CTSS SKI CD80 PSMB5 CD3E PTGER4 CXCL13 FCGRT NFKB1 SELPLG CCR2 TGFBR2 IL7R PTGS2 TNF IL18 CCL13 C1QA KCNJ2 CXCL12 TRAF3 CXCL11 CCR7 XCL1 CISH ARG2 SDHA FCGR2A C5 SPP1 TNFSF8 CCND3 SELL S100A8 CCL19 IL6 STAT5A STING1 TNFAIP6 PSMB8 KLRC1 IL22 IFNG TLR1 TAPBP CXCL9 CXCR1 MR1 CTNNB1 CCL20 NFATC1 MCL1 IL20 IL1RN CTSC CCL18 IL21R NFKBIZ GBP5 TGFB1 PSMB9 TRAF1 TLR4 TLR2 PDCD1 CCL8 CDKN1A ICAM3 SMAD5 HLA-DPA1 NFKBIA CD5 TNFRSF11A TRAF2 TNFRSF10C CD163 LILRB2 S100A9 CCL3 CD164 CD22 STAT4 FAS APP DUSP4 PSMB7 HLA-C CD244 PRDM1 POLR1B TICAM1 TGFBR1 IRAK2 IRF4 MS4A1 SRC CRADD XBP1 SLAMF7 NOD2 BCL10 IL1R1 STAT5B CCL23 KIR3DL2 CXCR6 IRF5 LIF CCR1 CD79B IRF7 CXCL1 LILRA2 IL16 NT5E CR1 CD36 C1QB ICAM5 CD46 BAX TAL1 ATG16L1 CD44 NLRP3 JAK2 CSF3R CR2 TNFSF13B CD40 IL10RA TAP1 TLR8 LY96 CD59 ADA POU2F2 LILRB4 NOTCH2 IL1R2 IRAK1 ARG1 MAP4K4 C2 TNFSF15 BTLA PDCD1LG2 CD86 LTB4R2 CD247 CCR6 KLRC2 LITAF IL13RA1 TIGIT TBK1 TYK2 ITGAE CLEC7A CCR5 TAP2 IDO1 ITGAX ATG7 CCRL2 SLAMF1 SOCS3 TLR3 GPR183 GBP1 LTBR CD53 ITGAL NCF4 GAPDH PDGFRB BLNK KLRD1 ITGA4 BCL2L11 FCGR2B PPBP ITLN1 NFKB2 CD14 PECAM1 NFATC3 LILRA3 ITGAM IFNAR2 IL2RA PSMC2 LILRA6 CCL22 PTPN6 HAVCR2 KIR3DL1 C3 IL3 IKBKE GUSB ENTPD1 CD209 PAX5 IL15 KLRG1 BST1 IRF1 CCL24 BATF3 CEACAM6 CYBB IL17F CD274 TNFAIP3 TGFBI CLEC5A ABL1 MYD88 TRAF4 CD48 ITGB2 TBX21 AHR CD8A CD7 IL6ST CXCL2 FCER1G AICDA CFD CCL2 CXCL8 CMKLR1 CD19 ELP1 LGALS3 STAT1 CXCR2 MRC1 NCR1 MME ZEB1 ICOSLG IL12B IL33R IFNGR1 LAIR1 IL23R CD160 CLEC6A TNFSF12 DEFB1
Column: pnas.1714765115.sd22.txt--gene
Caption: IL1B, IL6, IL12B and higher expression for regulatory response genes (e.g., TGFB1, TGFBI, IL1RAP) (**Dataset S22**)

Genes (10): TLR10 PRKRA HLA-DRA ARHGEF3 USP8 FAM114A1 SLFN14 IKZF1 AP2B1 TLR1
Column: pnas.1714765115.sd19.xlsx-Dataset_S19-Unnamed_6

Genes (6): HSPA6 ARHGEF3 SLFN12L SLFN14 FCGR3A MUC4
Column: pnas.1714765115.sd15.xlsx-Dataset_S15-Unnamed_6

Genes (6): PRKRA SMOX ARHGEF3 PEX12 AP2B1 NFE2L3
Column: pnas.1714765115.sd21.xlsx-Dataset_S21-Unnamed_6

Genes (12): TLR10 TLR6 FAM114A1 SLFN14 USP8 ARHGEF3 HLA-DOB SLFN12L AP2B1 IL23R TLR1 PRKRA
Column: pnas.1714765115.sd16.xlsx-Dataset_S16-Unnamed_6

Genes (493): FCER1G TRAF1 TNFSF13B TCF7 PRKCD LIF IL12B ADA ITGA6 C6 CD59 FN1 POLR1B TNFSF10 PTGER4 TCF4 MRC1 NOTCH2 GPI CX3CR1 NFATC3 SKI CXCR4 IFI35 CFB LY96 AHR NFATC2 PTK2 IDO1 CCL5 RPL19 TBX21 NFKB2 FOXP3 CFD CASP10 GZMA CD1D IKBKG CCR2 IL18RAP CD5 IFNGR1 ATM MAPKAPK2 TLR9 IL4 CCL23 CCL19 SELE CD2 IRAK3 CCR6 SOCS1 POU2F2 G6PD PLAAT4 BST2 TNFRSF11A SMAD5 LTB4R CARD9 CD58 CD163 KLRD1 PDGFB TLR3 PSMB10 IL23R HLA-A DEFB103A TLR7 GPR183 CXCL8 GAPDH CD28 TYK2 IL18 NFKBIZ PSMC2 MAP4K4 TAL1 LILRB2 TAP1 ATG7 PLAUR MS4A1 IL1R2 IFNAR2 PRDM1 IRF5 SPP1 CXCL10 CTSC FCGR2A PDCD1LG2 ICOSLG CD22 STAT1 LILRA2 PTGS2 LILRB3 KLRG1 JAK2 ICAM4 IKZF3 IL1B IRF8 NOD2 IL17F IFITM1 CD55 PML LILRB1 TIRAP PPIA CCL13 SLAMF7 IL18R1 CD36 TLR2 HLA-DMA IL23A CLEC7A IRGM ETS1 CCR1 IL33R C5 CSF2 CD27 TRAF4 NLRP3 IL15 EBI3 FADD XCR1 CR2 IRF1 IL10RA C1QBP HLA-DRB3 CEACAM8 PSMB9 SDHA CD7 IL13RA1 TAGAP NOTCH1 CYBB IL1RN S100A9 GZMK CD83 CSF1 CEBPB RELA CXCL11 KLRB1 NCR1 BTLA CCND3 KLRC2 STAT3 STAT4 ICOS BLNK BCL10 RAF1 TLR5 PECAM1 LTBR TNFAIP3 PTPN22 LAMP3 CD40 IKBKE CD6 NFIL3 TAPBP HLA-DPB1 CEACAM1 IL1A PRF1 DUSP4 RTRAF PSMB5 IRF7 CD160 ILF3 KLRF1 CCL4 TNFRSF4 GBP1 RORC IKBKB CXCL1 MALT1 IL1R1 CXCL12 CASP2 STAT2 CASP8 LILRA1 IRF4 XBP1 LILRA5 MAP4K2 CD46 NT5E TFRC IL10 CD244 NFKB1 KLRC3 FCAR HLA-DOB CISH CMKLR1 CD74 CD40LG TRAF5 MAPK14 TGFBI LGALS3 ALAS1 IFNL2 ICAM3 CD79A CLEC5A CXCR1 TP53 BCL2 CFP PLAU CD8A PTAFR IL11RA KLRF2 CD99 LCP2 CCR7 BCAP31 ICAM1 ARG1 PYCARD IL4R IL2RB LILRA6 STING1 APP KIR3DL1 ZEB1 CR1 PSMD7 BATF ABCF1 PSMB8 HLA-DMB RELB SLAMF6 IL6R CCL7 IL5 UBE2L3 BCL3 LITAF CD70 FYN ATG5 GUSB MSR1 IKZF1 IL19 TLR1 FCGRT SELL EOMES IL2RA SERPING1 C8A IL6ST ELP1 CHUK IL17A CD80 CXCL9 TOLLIP FAS ABL1 CD81 PTPN2 CD3D SOCS3 EGR1 MARCO ITLN1 ATG16L1 LTF PAX5 SLC2A1 CXCL2 TRAF6 TGFBR2 PDCD2 IL32 LAG3 IL2 TRAF3 C2 TLR8 CD14 NOD1 HLA-DPA1 CD86 CD9 C1QB CCL8 IL2RG GZMB ATG12 CD276 TGFB1 IL21R ARG2 GFI1 ITGAL CD164 ITGAE CCL24 LEF1 GATA3 TGFBR1 IL7R ZAP70 CIITA CD53 KIR3DL2 KLRC4 HRAS CD79B STAT5B TBK1 CFH CCR5 NFATC1 IFI16 CSF1R TNFRSF17 IFIH1 C3 LILRA3 BAX PPARG SMAD3 BST1 TNFRSF10C KIT NFKBIA B2M CAMP KLRC1 BCL2L11 CD4 SIGIRR IL12RB1 IL1RAP ITGA5 PTPN6 STAT6 TNFSF15 TNFAIP6 TNF MAPK11 CCL20 IFNAR1 CASP3 PSMB7 MYD88 SRC BCL6 CCL2 IRF3 LCK TIGIT IL27 CDKN1A CXCR2 CD96 ICAM2 TNFSF12 CD247 IL13 JAK3 TNFRSF8 LAIR1 TAP2 FCER1A CLEC4A IRAK1 TBP MAP4K1 MAF CASP1 STAT5A IL6 CXCL13 CCL3 MR1 MME BATF3 MAPK1 CTSS FCGR2B CLEC4E HPRT1 LILRB4 SELPLG CD82 JAK1 TNFRSF13C CD48 CXCR6 HLA-DRA CSF3R BTK IFIT2 CRADD SYK DPP4 ICAM5 TNFRSF9 MX1 MBP PPBP TNFSF4 TNFRSF14 CD209 CCRL2 LTB4R2 MCL1 SH2D1A CD274 TLR4 GBP5 HAVCR2 KLRK1 IL20 CLEC6A IL3 OAZ1 IFNG TNFRSF13B IKZF2 SLAMF1 TRAF2 ARHGDIB ITGB2 KCNJ2 IL22 IRAK4 CD3E TNFRSF1B BID ITGAM IGF2R NCAM1 CCL18 S100A8 FKBP5 ITGAX MIF EGR2 GNLY CSF2RB LTA CUL9 NCF4 CCL22 XCL1 S1PR1 IL16 RUNX1 CEACAM6 CTNNB1 CD24 POLR2A IRAK2 TICAM1 ITGA4 ZBTB16 CD19
Column: pnas.1714765115.sd07.xlsx-Dataset_S7-Dataset_S7_Direct_and_indirect_effects_estimates_and_their_P-values_for_sex_Indirect_effects_are_shown_only_for_significant_mediators
Caption: affected by sex in the absence of stimulation (Fig. 3 A and C and **Dataset S7**)

Genes (8): PRKRA TLR10 ARHGEF3 AP2B1 TLR1 USP8 SLFN14 SMOX
Column: pnas.1714765115.sd17.xlsx-Dataset_S17-Unnamed_6

Genes (6): HLA-DQA1 SLFN14 USP8 BCL2A1 PRKRA CR1
Column: pnas.1714765115.sd20.xlsx-Dataset_S20-Unnamed_6

Genes (10): FAM114A1 TLR1 HLA-DRA SMOX USP8 SLFN14 SLFN12L CR1 AP2B1 TLR10
Column: pnas.1714765115.sd18.xlsx-Dataset_S18-Unnamed_6

Paper: PMC5776984
